Paper: PMC12752837
Source: Rummagene, which extracts columns of genes from supplementary tables. Genes are given as human symbols even where the study used another organism, and not in the table's order.

Column: IJH-2025-5211859-s002.docx-0-Antibody
Genes (6): BCL2, PCNA, PFKL, PFKM, PFKP, UQCRC2

Column: IJH-2025-5211859-s002.docx-1-Gene_name
Genes (10): HK2, LDHA, LDHB, PFKFB3, PFKL, PFKM, PFKP, PKM, SLC2A1, STAT3
